Gene lists read by software from the paper's tables and supplementary files (Rummagene). Names were converted to human gene symbols, whatever the organism studied; row order is not kept.

Genes (708): A1BG A1CF AASS ABRACL ACADVL ACLY ACOT7 ACTB ACTG1 ACTN1 ACTN4 ADD3 AHNAK AKAP12 ALDH1A1 ALDH3A2 ALDH7A1 AMBP AMD1 ANGPT2 ANKRD1 ANXA2 ANXA4 ANXA6 AP2M1 AP2S1 APEX1 APLP1 APLP2 APOE ARFGEF3 ARHGAP29 ARHGDIA ARHGDIB ARPC1B ARPC2 ARVCF ASPH ASS1 ATF3 ATP13A2 ATP1B1 ATP1B3 ATP2A3 ATP5F1A ATP5F1B ATP5F1E ATP5MF AURKAIP1 B2M BANF1 BASP1 BBLN BCL2L1 BEX1 BEX2 BEX3 BIRC5 BMPR2 BSG BTBD3 BTG1 BTG2 C11orf96 C14orf132 C1QL1 CACNA1A CADM1 CADPS CALD1 CALM1 CALM2 CALY CAMK2N1 CAP1 CAPN2 CARHSP1 CAVIN1 CBFA2T2 CCDC68 CCDC85B CCN2 CCNB1 CCNB1IP1 CCND1 CCND2 CCNG2 CCNL2 CD200 CD24 CD81 CD9 CD99 CDC42BPB CDH2 CDK1 CDKN3 CEBPB CELA3A CELA3B CENPF CENPU CENPW CFL1 CHAC1 CHAF1A CHGA CIRBP CKAP4 CKS1B CLDN6 CLIC1 CLMN CLPS CLU CMTM8 CNIH2 CNN2 CNTNAP2 COL1A2 COL2A1 COL3A1 COL4A1 COL4A2 COL6A2 COTL1 COX17 COX5A COX7C COX8A COXFA4 CPA1 CPA2 CPE CRABP1 CRABP2 CRIP2 CRIPTO CRMP1 CRTAP CRYBA2 CSE1L CSRP1 CSRP2 CST3 CTNNB1 CTSC CXCL12 CYBA CYCS DBI DCDC2 DCTN3 DDX21 DECR1 DEK DHCR24 DLC1 DLK1 DLL1 DNAJC15 DNMT3B DPP6 DPPA4 DPYSL2 DPYSL3 DSP DST DTNA DUSP1 DUT DYNC1I2 DYNLL1 DYNLRB1 DYNLT1 DYNLT3 EBPL ECE1 EEF1A1 EEF1A2 EEF1B2 EEF1E1 EFNB2 EGR1 EIF2S2 EIF4EBP1 EIF5A ELAVL4 ELMO1 ENC1 ENO1 ERBB2 ERLN ERO1B ERP27 ETS1 F2R F3 FABP5 FADS2 FAM89B FBL FBXO2 FDFT1 FGF14 FGFR1 FGFR4 FILIP1L FKBP1A FLNA FLNC FLT1 FN1 FNDC3B FOSB FOXA2 FOXN3 FOXO1 FRAS1 FSCN1 FSTL1 FXYD5 FXYD6 GABRB3 GAD2 GADD45A GAL GAPDH GATM GCA GDF11 GDI1 GGCT GJA1 GLDC GLIPR2 GNAI2 GNAO1 GNAS GNB1 GNG11 GNG2 GNG4 GNG5 GNPDA1 GOT2 GPI GPX8 GRB10 GSN GSTA2 GUK1 GULP1 GYPC H2AZ1 HAGH HCFC1R1 HELLS HES1 HES4 HID1 HK1 HLA-A HLA-B HLA-C HMGA1 HMGA2 HMGB1 HMGB3 HNRNPA2B1 HNRNPA3 HNRNPAB HNRNPD HNRNPH3 HNRNPK HNRNPM HPN HSP90AA1 HSP90AB1 HSPD1 HSPE1 HSPG2 HTATIP2 IARS1 ID3 IDH1 IDO1 IDS IER2 IFITM3 IGFBP2 IGFBP3 IGFBP4 IGFBP5 IGFBP7 IL32 INA INS INSM1 IRX2 ISL1 ITGA5 JPT1 JUN KCNK16 KCNK17 KDELR2 KIF3C KIF5C KIRREL2 KLC1 KLF13 KLF6 KPNA2 KRT18 KRT19 KRT8 L1TD1 LAMC1 LAMTOR4 LAPTM4A LBH LDHA LDHB LGALS1 LGALS3 LGR4 LIMS1 LIN28A LMNA LOXL2 LRRN1 LSM4 MAD2L1 MAD2L2 MAFB MAP1B MAP1LC3B MAP2K1 MAP6 MAP7D1 MAPRE1 MARCHF8 MARCKS MARCKSL1 MAST4 MCAM MCM3 MCM6 MCM7 MEF2C MEST MEX3A MGAT4B MGST1 MICAL2 MIDEAS MIEN1 MIMS2 MLLT11 MLXIPL MMP2 MRPL3 MRPL41 MRPL52 MRPS34 MSMO1 MSN MT-ND6 MT1F MT1G MTHFD1 MTHFD2 MXI1 MYADM MYBL2 MYCN MYH9 MYL12A MYL12B MYL6 MYL9 MYOF NASP NAV1 NDUFA13 NES NEUROD1 NICOL1 NID1 NKX2-2 NKX6-1 NLRP1 NME1 NNAT NONO NOP10 NOP56 NPDC1 NPM1 NR2F2 NR5A2 NRP1 NT5DC2 NTAN1 NUCLEOLIN NUDT1 NUDT4 NUSAP1 OAT ODC1 OLFML3 ONECUT2 PABPC1 PAICS PAM PAPSS2 PARP1 PAX6 PCNA PCSK1N PDE3B PDLIM1 PDX1 PEA15 PFKL PFKP PFN1 PGAM1 PGK1 PGM2L1 PHGDH PHLDA2 PIK3R1 PITX2 PKIB PKM PLAAT3 PLD3 PLXNA2 PLXND1 PMAIP1 PNRC1 PODXL POLR2L POMP PPIA PPL PPP1R14B PPP1R15A PPP1R18 PPP1R1A PRDX1 PRDX6 PRSS1 PRSS2 PRSS23 PSAT1 PSIP1 PSMA7 PSMB4 PSMD11 PSMD7 PSMD8 PTMA PTMS PTPRF PTPRN PTPRN2 PTTG1 PXDN QDPR RAB11FIP1 RAB26 RAB31 RAB3B RABL6 RAN RANBP1 RAP1GAP2 RARRES2 RBMS3 RBP1 RBPJ RBPMS2 RCN2 RESF1 RFLNB RGS3 RGS5 RHOA RHOB RHOBTB3 RHOC RHOU RPL10A RPL11 RPL12 RPL13 RPL13A RPL15 RPL18 RPL18A RPL21 RPL22 RPL22L1 RPL26 RPL27 RPL28 RPL29 RPL30 RPL31 RPL32 RPL35 RPL35A RPL36 RPL37 RPL37A RPL39 RPL41 RPL6 RPL7 RPL7A RPL8 RPL9 RPLP0 RPLP1 RPLP2 RPS13 RRAS RRBP1 RSU1 RTN1 RUFY3 RUVBL1 S100A10 S100A11 S100A16 S100A6 SALL4 SARAF SAT1 SCD SCG5 SCGB3A2 SCGN SEC11C SEC61G SEMA3D SEPHS1 SEPTIN11 SERBP1 SERPINA1 SERPINB6 SERPINH1 SEZ6L2 SF3A3 SFRP2 SFRP5 SGCB SH3BGRL3 SH3BP5 SH3GLB1 SHISA5 SINHCAF SIPA1L2 SLC16A1 SLC16A3 SLC1A5 SLC25A3 SLC25A39 SLC29A4 SLC2A1 SLC2A3 SLC7A3 SLC7A8 SLIRP SMC3 SMS SNCA SNRPA SNRPB SNRPD1 SNRPD2 SNRPF SNRPG SNRPN SOD1 SORBS3 SOX2 SOX4 SOX9 SPARC SPINK1 SPINT2 SPOCK2 SPOCK3 SPRY4 SPTBN1 SQSTM1 SRM SRSF3 SRSF7 SSBP4 SSR4 SSRP1 SSTR2 STARD10 STMN1 STMN2 STMN3 STXBP1 SUMO2 SYNE1 SYT11 SYTL5 TAGLN2 TAGLN3 TARS1 TBCA TBCB TCEA3 TCEAL7 TCEAL9 TCP1 TENT5C TERF1 TES TFPI TGFB1 TGFB1I1 TGIF1 THY1 TIMP1 TK1 TKT TLE1 TLE5 TLN1 TM4SF1 TM4SF4 TMEM141 TMEM65 TMOD1 TMOD2 TMSB10 TMSB4X TNFRSF12A TNFRSF21 TP53I11 TPI1 TPM1 TPM2 TPM3 TPM4 TRIM28 TRIM71 TRIO TSHZ2 TSPAN7 TTR TTYH1 TUBA1A TUBA1B TUBA1C TUBA4A TUBB TUBB2A TUBB2B TUBB4B TUBB6 TUBG1 TUNAR TXN TXNDC17 TXNIP UACA UBE2E3 UBE2S UBE2T UCHL1 UGDH UNC5C UQCC5 UQCRH USP9X VAT1 VCAN VCL VDAC1 VEGFA VIM VSNL1 VWA5B2 WDR1 WFDC2 WNK2 XRCC4 XRCC6 YBX1 YES1 YWHAB YWHAH ZFP36 ZFP36L1 ZSCAN10 ZWINT ZYX
Column: thnov13p1949s5.xlsx-hierarchical_clustering-cells_cluster_membership--
Caption: Supplementary table 9  Click here for additional data file

Genes (1710): A1BG A1CF ABCA5 ABHD13 ABHD15 ABHD17A ABRACL ACAA1 ACADVL ACAP2 ACAT2 ACKR3 ACLY ACOT7 ACSL1 ACSM3 ACTB ACTG1 ACTL6B ACTN1 ACTN4 ACTR2 ACTR3 ACVR1C ADAM19 ADAMTS12 ADAMTS18 ADAMTS19 ADAMTS7 ADCY2 ADCY8 ADD3 ADGRG2 ADGRL3 ADGRL4 ADGRV1 ADH5 ADM2 AFAP1L1 AFDN AFF4 AGTR1 AHNAK AHR AIF1 AIF1L AKAP12 ALCAM ALDH1A1 ALDH3A2 ALDH7A1 ALG2 ALPK3 AMBP AMN AMOT AMOTL2 AMPH ANAPC11 ANGPT2 ANKRD1 ANKRD11 ANKRD49 ANKS1B ANLN ANP32A ANP32B ANP32E ANTXR2 ANXA1 ANXA2 ANXA3 ANXA4 ANXA6 AP2M1 AP2S1 AP3B2 APEX1 APLN APLP1 APLP2 APOA1 APOC1 APOC3 APOE APOM APP AQP3 ARC ARFGEF3 ARHGAP23 ARHGAP28 ARHGAP29 ARHGAP42 ARHGDIA ARHGDIB ARHGEF12 ARHGEF7 ARID5A ARL14 ARL2 ARL4C ARMC10 ARPC1B ARPC2 ARPC3 ARPC4 ARPC5 ARPC5L ARVCF ARX ASNS ASPH ASPM ATAD2 ATAD5 ATF3 ATF4 ATOSA ATP13A2 ATP1B1 ATP1B3 ATP2A3 ATP2B1 ATP5F1E ATP5MC2 ATP5MC3 ATP5MF ATP5MK ATP6V0E1 AURKAIP1 B2M B3GALT5 BAALC BANF1 BARD1 BASP1 BBC3 BBLN BCAM BCAP31 BCAR1 BCAT1 BCL2L1 BCL6B BCR BDNF BEX1 BEX2 BEX3 BIRC5 BMP1 BMP2 BMPR2 BOLA3 BRCA2 BSDC1 BSG BST2 BTBD17 BTBD3 BTG1 BTG2 BZW1 BZW2 C11orf96 C12orf75 C14orf132 C1QL1 C1orf21 C22orf42 C3orf52 C3orf70 C6orf141 C6orf62 C8orf34 CA2 CA4 CACNA1A CACNA1C CACNA2D1 CADM1 CADPS CALB1 CALCOCO2 CALD1 CALM1 CALM2 CALU CALY CAMK2B CAMK2D CANX CAP1 CAPN2 CAPZA1 CAPZB CARD8 CARHSP1 CARMIL1 CASP3 CAVIN1 CBFA2T2 CBLL1 CBX1 CBX3 CBX5 CCDC141 CCDC183 CCDC68 CCDC80 CCDC85B CCDC90B CCN1 CCNB1 CCNB1IP1 CCNC CCND1 CCND2 CCNG1 CCNG2 CCNI CCNL2 CCPG1 CCSER1 CD151 CD164 CD200 CD24 CD276 CD40 CD47 CD63 CD74 CD81 CD93 CD99 CDC37 CDC42BPB CDC42EP1 CDC42EP2 CDC42EP3 CDCA4 CDH1 CDH10 CDH11 CDH2 CDH5 CDH6 CDK1 CDK17 CDK2AP2 CDK5R2 CDK6 CDKN1A CDKN2A CDKN2B CDX2 CEBPB CEBPG CELA3A CELA3B CELF2 CELF3 CELF4 CEMIP2 CENPF CENPH CENPK CENPM CENPN CENPU CENPV CENPW CEP126 CEP15 CER1 CERKL CFAP221 CFAP65 CFL1 CFLAR CGA CHAC1 CHAF1A CHCHD6 CHEK1 CHGA CHGB CHL1 CHPF CHST1 CIRBP CITED2 CKAP4 CKB CKS1B CLCN3 CLDN1 CLDN18 CLDN3 CLDN4 CLDN6 CLDN7 CLIC1 CLIC4 CLMN CLPP CLPS CLSPN CLTC CLU CMIP CMTM3 CMTM8 CNIH2 CNN1 CNN2 CNN3 CNTNAP2 COBLL1 COL11A1 COL12A1 COL18A1 COL1A2 COL21A1 COL2A1 COL3A1 COL4A1 COL4A2 COL4A5 COL4A6 COL5A2 COL6A2 COL9A1 COL9A2 COTL1 COX17 COX5A COX7A2 COX7C COX8A COXFA4 CPA1 CPA2 CPE CPLX2 CPNE2 CPQ CRABP2 CREB3L1 CREB5 CRIP2 CRMP1 CRTAP CRYBA2 CSE1L CSGALNACT1 CSKMT CSMD3 CSPP1 CSRP1 CSRP2 CST1 CST3 CSTB CTBS CTDSPL CTNNB1 CTNND1 CTSB CTSD CTSL CXCL12 CXCR4 CXXC4 CYB5R3 CYBA CYCS CYREN DAPK3 DBI DCC DCDC2 DCX DDC DDIT3 DDIT4 DDIT4L DDOST DDT DECR1 DEF8 DEGS1 DEK DEPP1 DEPTOR DESI2 DGKD DGKH DHCR24 DHFR DIAPH2 DIAPH3 DIO3 DIPK1B DIXDC1 DLAT DLC1 DLGAP4 DLK1 DLL1 DLL4 DNAJB2 DNAJB5 DNAJB9 DNAJC12 DNAJC15 DNAJC3 DNAJC9 DNMT1 DNMT3A DOCK4 DOK4 DOP1B DPF3 DPP10 DPP6 DPYSL2 DPYSL3 DSC2 DSP DST DTNA DTYMK DUSP1 DUSP10 DUSP16 DUSP5 DUSP8 DUT DYNC1I2 DYNLL1 DYNLRB1 DYNLT1 DYNLT3 DYSF E2F8 EBPL ECE1 ECSCR EDN1 EEF1A1 EEF1A2 EEF1B2 EEF1D EFCAB14 EFEMP1 EFNB2 EGFL7 EGFR EHD4 EIF1 EIF1B EIF2S3 EIF3F EIF4EBP1 EIF4G1 EIF4G2 EIF5A ELAVL4 ELF3 ELF5 ELL2 ELMO1 EMP1 EMP3 ENC1 ENG ENO1 ENPP1 EPB41L2 EPHA2 EPHA4 EPHB6 EPSTI1 ERBB2 ERICH5 ERLEC1 ERLN ERO1B ERP27 ERP44 ERRFI1 ESAM ESM1 ESYT1 ETS1 ETS2 ETV1 EVA1A EVA1B EXT1 EZR F10 F2R F2RL1 F3 FABP5 FAM110B FAM114A1 FAM162A FAM167A FAM174A FAM181B FAM89B FANCD2 FANCI FAXC FBL FBN2 FBXL16 FBXL3 FBXO2 FBXO25 FBXO32 FBXO34 FDFT1 FDPS FERMT2 FEV FFAR4 FGF12 FGF14 FGFR2 FILIP1 FILIP1L FJX1 FKBP15 FKBP1A FKBP2 FLI1 FLNA FLNC FLRT3 FLT1 FN1 FNDC3B FOLR1 FOSL2 FOXA1 FOXA2 FOXA3 FOXM1 FOXN3 FOXO1 FOXP1 FOXQ1 FRAS1 FRMD4A FRMD4B FRMD6 FRMD8 FRRS1L FRZB FSCN1 FSTL1 FSTL5 FTL FXYD5 FYN FZD5 FZD8 GABARAPL1 GABARAPL2 GABBR1 GABRA2 GABRB3 GAD2 GADD45A GADD45B GALNT10 GAPDH GAS6 GASK1B GATA4 GATM GCA GCH1 GCK GCNT1 GDF11 GDI1 GFRA3 GGCT GGH GHRL GINS2 GJA1 GLDC GLI3 GLIPR2 GLIS3 GLRX GLYATL2 GMNN GNAI2 GNAO1 GNAS GNB1 GNB4 GNG11 GNG12 GNG2 GNG4 GNG5 GNPDA1 GOLGA8B GOLM1 GOLT1A GP2 GPBAR1 GPR4 GPRC5C GPRIN3 GPX4 GPX8 GRB10 GRIN2A GRN GRSF1 GSN GSTA2 GSTA4 GSTM3 GSTO1 GTF2I GUCY1A2 GUK1 GULP1 GYPC H1-0 H2AC25 H2AJ H2AZ1 H2AZ2 H2BC9 H3-3A HABP2 HAGH HAPLN1 HBEGF HCFC1R1 HDAC7 HEBP1 HECW2 HELLS HEPACAM2 HERPUD1 HES1 HES4 HEY1 HHEX HLA-A HLA-B HLA-C HLA-E HLX HM13 HMCN1 HMGA1 HMGA2 HMGB1 HMGB2 HMGB3 HMGCS2 HMGN1 HMGN2 HMGXB4 HNRNPA1 HNRNPA2B1 HNRNPA3 HNRNPAB HNRNPC HNRNPD HNRNPDL HNRNPH3 HNRNPK HNRNPM HNRNPR HOPX HPN HRAS HRK HSP90AA1 HSP90AB1 HSP90B1 HSPA5 HSPB1 HSPB8 HSPD1 HSPE1 HSPG2 HTATIP2 HYCC1 ID1 ID3 ID4 IDH1 IDS IER2 IER5L IFITM3 IGDCC3 IGF2BP1 IGFBP2 IGFBP3 IGFBP4 IGFBP5 IGFBP7 IGSF9 IKBIP IL32 INA INHA INS INSM1 IPO11 IQGAP1 IRF2BP2 IRS1 IRX1 IRX2 ISG20 ISL1 ISYNA1 ITGA1 ITGA2 ITGA5 ITGAV ITGB1 ITGB1BP1 ITGB8 ITLN2 ITPKB IVNS1ABP JAG1 JAK1 JAM3 JPT1 JUN JUND KCNB2 KCNH6 KCNIP1 KCNJ13 KCNJ2 KCNJ6 KCNK16 KCNK17 KCTD12 KCTD16 KDELR1 KDELR2 KDELR3 KDM6A KDR KHDRBS1 KIAA0930 KIF11 KIF15 KIF3C KIF5C KIFAP3 KIRREL1 KIRREL2 KLC1 KLF13 KLF5 KLF6 KLHDC10 KLHL24 KMT2A KNL1 KNOP1 KPNA2 KRT18 KRT19 KRT8 LAMA1 LAMA4 LAMC1 LAMP1 LAP3 LAPTM4A LAPTM4B LARGE1 LASP1 LAYN LBH LBR LDHA LDHB LDLR LDOC1 LEMD1 LGALS1 LGALS3 LGR4 LIFR LIG4 LIMCH1 LIMS1 LIN28A LMAN1 LMAN2 LMCD1 LMNA LMNB1 LMO2 LMO3 LOXL2 LPAR2 LRATD2 LRP1 LRP10 LRP2 LRRC10B LRRC24 LRRC7 LRRC8A LRRN1 LSAMP LSM4 LSM5 LSM7 LSS LTA4H LTBP1 LURAP1L LY6E LY6H LYPD1 LYPD6B LYSMD2 LZTS3 MACC1 MAD2L1 MAF MAFB MAFK MAML2 MAML3 MAN1A1 MANEAL MANF MAP1B MAP1LC3A MAP1LC3B MAP2K1 MAP3K20 MAP4 MAP4K2 MAP6 MAP7D1 MAP9 MAPK8IP2 MAPRE2 MAPRE3 MARCHF8 MARCKS MARCKSL1 MAST4 MATN3 MAZ MBOAT7 MBP MCAM MCM10 MCM3 MCM7 MDFI MDK MECOM MEF2C MEST METAP2 METRN METRNL MEX3A MGAT4A MGAT4B MGAT4C MGST1 MGST2 MICAL2 MICAL3 MICOS13 MIDEAS MKI67 MLLT11 MLXIPL MMP11 MMP14 MMP2 MMRN2 MND1 MOB1B MOSPD1 MPC2 MPV17L MPZ MPZL1 MRPL41 MRPL52 MRPS15 MRS2 MSMO1 MSN MSRB2 MTHFD1 MTHFD1L MTHFD2 MTRF1L MTSS1 MTTP MTUS1 MVB12B MVD MXD4 MXI1 MXRA8 MYADM MYBL2 MYCN MYDGF MYEF2 MYH9 MYL12A MYL12B MYL6 MYL9 MYLIP MYO1B MYO1C MYO1E MYOF NAA20 NACA NACAD NANOS1 NAP1L1 NASP NAV1 NAV3 NBEA NBEAL2 NCAPH NCK2 NCKAP5 NDC80 NDFIP1 NDRG4 NDUFA3 NDUFB10 NDUFB2 NECAB2 NECAP2 NECTIN2 NECTIN3 NEFM NES NETO1 NEU1 NEURL1 NEUROD1 NFASC NFE2L2 NFE2L3 NGF NHERF2 NIBAN2 NICOL1 NID1 NID2 NKTR NKX2-2 NKX6-1 NKX6-2 NLRP1 NME1 NONO NOP10 NOTCH1 NOTCH4 NOVA2 NPAS3 NPM1 NPPB NPW NQO1 NR2F2 NR4A2 NR5A2 NRP1 NRP2 NRXN1 NT5DC2 NTAN1 NTRK2 NUAK1 NUCB2 NUCKS1 NUCLEOLIN NUDT1 NUDT4 NUSAP1 NUTF2 NXN OAF ODC1 ODF2L OLA1 OLFML2A OLFML3 ONECUT2 ONECUT3 ORC6 OS9 OSBPL9 OST4 OSTC P4HB P4HTM PABPC1 PAFAH1B2 PAICS PAK3 PALLD PAM PAPSS1 PAPSS2 PARP1 PARVA PAX6 PBK PCDH12 PCDH7 PCDH9 PCLAF PCNA PCSK1 PCSK1N PDCD5 PDE3B PDE4DIP PDGFA PDGFB PDGFRA PDHA1 PDIA3 PDIA6 PDLIM1 PDLIM2 PDLIM3 PDLIM5 PDLIM7 PDX1 PDXK PEA15 PECAM1 PEMT PERP PFKFB4 PFKP PFN1 PGAM1 PGAP6 PGK1 PGM2L1 PHGDH PHLDA1 PHLDA2 PIEZO1 PIK3R1 PIK3R3 PITX2 PJA2 PKDCC PKIB PKIG PKM PKP2 PLA2G12B PLCG2 PLCL1 PLD1 PLD3 PLEKHG1 PLIN2 PLK2 PLOD1 PLPP7 PLPPR2 PLPPR3 PLS3 PLVAP PLXNA1 PLXNA2 PLXND1 PMAIP1 PNMA2 PNP PNRC1 PNRC2 POC1B PODXL PODXL2 POLR2C POLR2L POMP PON2 POP7 POPDC1 POTEI PPA1 PPIA PPIB PPL PPM1K PPP1R14B PPP1R15A PPP1R18 PPP1R1A PPP1R3C PRCP PRDM1 PRDX1 PRDX4 PRDX6 PRELID1 PREX1 PRKAR1A PRKCQ PRKDC PROC PROX1 PRR11 PRSS1 PRSS2 PRSS23 PRTG PRXL2C PSAP PSD PSIP1 PSMA1 PSMA7 PSMB1 PSMB4 PSMC1 PSMC2 PSMD11 PSMD13 PSMD7 PSMD8 PTF1A PTMA PTMS PTP4A3 PTPN12 PTPN13 PTPRN PTPRN2 PTTG1 PXDN QDPR QKI QPCT QPRT QSOX1 RAB11FIP1 RAB26 RAB27B RAB2A RAB31 RAB35 RAB3A RAB3B RAB3C RAB5C RABL6 RAC1 RACK1 RAD51AP1 RADX RAI14 RALB RAMP1 RAN RANBP1 RAP1B RAP1GAP2 RAPGEF4 RASA4 RASD1 RASGRF2 RASGRP3 RASIP1 RBM47 RBM6 RBMS1 RBMS3 RBMX RBP1 RBPJ RCAN1 RCAN3 RCN2 RDX REC8 REEP1 RESF1 REX1BD REXO2 RFC3 RFLNB RFX6 RGL1 RGS10 RGS17 RGS3 RGS4 RGS5 RGS6 RGS7 RGS9 RHOB RHOBTB3 RHOC RHOQ RHOU RHOV RIMBP2 RIMS2 RMND5A RND3 RNF152 RNF181 RNF19A RNF38 RNF7 ROBO2 ROBO4 RORA RPA3 RPL10 RPL10A RPL11 RPL12 RPL13 RPL13A RPL14 RPL15 RPL18 RPL18A RPL19 RPL21 RPL22 RPL23 RPL23A RPL24 RPL26 RPL27 RPL27A RPL28 RPL29 RPL3 RPL30 RPL31 RPL32 RPL34 RPL35 RPL35A RPL36 RPL36A RPL37 RPL37A RPL38 RPL39 RPL4 RPL41 RPL5 RPL6 RPL7 RPL7A RPL8 RPL9 RPLP0 RPLP1 RPLP2 RRAS RRAS2 RRBP1 RRM1 RSU1 RTF1 RTL1 RTL5 RTN1 RUFY3 RUNDC3A RUNX1T1 RUSC1 S100A10 S100A11 S100A16 S100A4 S100A6 S1PR1 SALL4 SAMD4A SAMD5 SARAF SAT1 SBDS SCG3 SCG5 SCGN SCTR SCUBE3 SDC2 SDC4 SEC11A SEC11C SEC14L1 SEC61B SEC61G SEL1L3 SELENOK SELENOP SELENOS SELENOW SEMA3A SEMA3D SEMA7A SEPTIN11 SERBP1 SERF2 SERINC5 SERPINA1 SERPINA5 SERPINB6 SERPINE2 SERPINF1 SERPINF2 SERPING1 SERPINH1 SERPINI1 SESN2 SESN3 SET SETD7 SEZ6L SEZ6L2 SFRP5 SFXN3 SGCD SGK1 SGPP2 SH2B3 SH2D3C SH3BGRL3 SH3BP5 SH3GLB1 SH3PXD2A SHANK2 SHANK3 SHC1 SHC2 SHISA2 SHISA5 SHTN1 SIM1 SINHCAF SIPA1L2 SKA2 SLBP SLC12A2 SLC16A1 SLC16A12 SLC16A3 SLC19A3 SLC1A1 SLC1A3 SLC1A5 SLC22A31 SLC25A24 SLC25A3 SLC26A3 SLC2A1 SLC2A14 SLC2A3 SLC31A1 SLC38A2 SLC38A3 SLC3A2 SLC4A4 SLC4A7 SLC7A14 SLC7A2 SLC7A7 SLC7A8 SLC9D1 SLIRP SMARCA2 SMARCA4 SMARCD1 SMC1A SMC2 SMC3 SMC4 SMCO4 SMIM14 SMS SNAP25 SNCA SNRK SNRNP25 SNRPA SNRPB SNRPD1 SNRPD2 SNRPE SNRPF SNRPG SOCS2 SOD1 SORBS3 SOX17 SOX18 SOX4 SOX6 SOX9 SPARC SPART SPATA13 SPATC1L SPC25 SPCS2 SPCS3 SPINK1 SPINT1 SPINT2 SPOCK1 SPOCK2 SPOCK3 SPRED1 SPRING1 SPRY1 SPRY2 SPRY4 SPTAN1 SPTBN1 SPTLC3 SPTSSB SQSTM1 SRM SRRM1 SRRM4 SRSF10 SRSF2 SRSF3 SRSF7 SRSF9 SSBP4 SSR2 SSR3 SSR4 SSRP1 SSTR2 ST18 ST6GALNAC5 ST8SIA3 STARD10 STAT1 STIM2 STK38L STK39 STMN1 STMN2 STMN3 STX1A STX3 STXBP1 STXBP5 SULF1 SUMO2 SUPT16H SURF4 SYMPK SYNE1 SYNJ2 SYP SYT11 SYT4 SYT5 SYT7 SYTL2 SYTL5 TACC1 TACC2 TACSTD2 TAGLN TAGLN2 TAGLN3 TAX1BP3 TBC1D9 TC2N TCEAL7 TCEAL9 TCF4 TCF7L2 TCN1 TENM3 TENT5A TENT5C TERF2IP TES TFE3 TFF3 TFPI TGFB1 TGFB1I1 TGFBR2 TGIF1 THY1 TIA1 TIE1 TIMELESS TIMP1 TIMP2 TJP1 TK1 TKT TLE1 TLE4 TLE5 TLN1 TLN2 TM4SF18 TM4SF4 TM7SF2 TM9SF3 TMA7 TMBIM6 TMCO1 TMED10 TMED2 TMED5 TMED8 TMED9 TMEM106C TMEM141 TMEM167A TMEM184B TMEM196 TMEM50A TMEM51 TMEM59 TMEM64 TMEM65 TMEM71 TMEM74B TMEM88 TMEM97 TMOD1 TMOD2 TMOD3 TMPO TMSB10 TMSB15A TMSB4X TNFAIP8 TNFRSF10D TNFRSF12A TNFRSF19 TNFRSF21 TNNC1 TNRC6B TOMM40 TOP2A TOX TP53I11 TP53INP1 TPBG TPD52 TPI1 TPM1 TPM2 TPM3 TPM4 TPT1 TRABD2B TRAM1 TRIM69 TRIO TRIP4 TRIP6 TRMT9B TRNP1 TSHZ2 TSPAN12 TSPAN13 TSPAN18 TSPAN2 TSPAN3 TSPAN7 TST TTLL7 TTN TTR TTYH1 TUBA1A TUBA1B TUBA1C TUBA4A TUBB TUBB2A TUBB2B TUBB3 TUBB4B TUBB6 TUBG1 TUNAR TVP23B TXN TXNDC17 TXNIP TYMS UACA UBA52 UBE2E3 UBE2H UBE2J1 UBE2S UBE2T UBXN1 UBXN4 UCHL1 UCP2 UFM1 UGDH UNC13A UNC5B UNC5C UQCRH USP1 USP31 UTRN VAMP3 VAMP5 VAMP8 VASP VAT1 VCAN VCL VDAC1 VEGFA VEGFB VEPH1 VGLL4 VIL1 VIM VLDLR VSTM2L VTN VWA5B2 WASF2 WDR1 WEE1 WFDC2 WIPI1 WLS WSB1 WWTR1 XBP1 XRCC4 XRCC5 XRCC6 YAP1 YBX1 YBX3 YES1 YPEL4 YWHAB YWHAH YWHAZ ZBTB20 ZDHHC14 ZDHHC21 ZFAND5 ZFHX3 ZFP36 ZFP36L1 ZFP36L2 ZNF462 ZNF703 ZWINT ZYX
Column: thnov13p1949s3.xlsx-New_PPs-Names
Caption: Supplementary table 7  Click here for additional data file

Genes (1578): A1BG AASS ABCA5 ABCC5 ABHD14A ABHD15 ABHD17A ABL2 ABRACL ACADVL ACAP2 ACIN1 ACOT13 ACOT7 ACSL1 ACSL3 ACSM3 ACTB ACTG1 ACTN4 ACTR2 ACTR3 ACVR2B ACYP2 ADAMTS12 ADAMTS16 ADAMTS9 ADCY5 ADGRG2 ADGRG6 ADGRL4 AFAP1L1 AFDN AFF4 AFP AGO2 AGR2 AGTR1 AHNAK AJUBA AK4 AKAP12 AKAP7 AKR1D1 ALB ALCAM ALDH7A1 ALPK3 AMIGO2 AMN AMOT AMOTL2 AMPH ANGPT2 ANKRD1 ANKRD11 ANKRD33B ANKS1B ANXA2 ANXA3 ANXA4 ANXA5 ANXA6 AOPEP AP1G1 AP2A2 AP2M1 AP3D1 APC APEX1 APLN APLP1 APLP2 APOA2 APOC1 APOC3 APOE APP AQP3 ARF1 ARF4 ARF5 ARFGEF3 ARGLU1 ARHGAP18 ARHGAP28 ARHGAP29 ARHGAP35 ARHGAP5 ARHGEF1 ARHGEF10 ARHGEF12 ARHGEF19 ARHGEF3 ARID3A ARL2 ARL2BP ARL3 ARL6IP5 ARPC1B ARPC3 ARPC5 ARX ASH1L ASPH ASRGL1 ATAD5 ATOSA ATOX1 ATP11C ATP13A3 ATP1B1 ATP1B3 ATP5F1B ATP5F1E ATP5MK ATP6AP1 ATP6V0A1 ATP6V0B ATRX B2M B3GAT1 B3GAT3 B4GALT1 B4GALT5 BAALC BASP1 BAX BAZ1B BBLN BCAP29 BCAP31 BCAR3 BCAS2 BCAT1 BCLAF1 BCR BDP1 BEX1 BEX2 BEX3 BEX5 BICD1 BIN1 BMERB1 BMP2 BMP7 BRD10 BRD3 BRD4 BSG BTBD1 BTBD3 BTG1 BTG2 BTG3 BZW2 C11orf68 C12orf57 C12orf75 C14orf132 C15orf61 C1QL1 C1orf210 C1orf56 C3orf70 C5orf24 C6orf62 CA2 CA4 CA8 CACNA2D1 CACNG4 CADM1 CADPS CALB1 CALCOCO2 CALCRL CALD1 CALM1 CALM2 CALR CALY CAMK2D CAMK2N1 CAMSAP2 CAP1 CAPN2 CAPRIN2 CAPZA1 CARHSP1 CARMIL1 CAST CAVIN1 CBX3 CBX5 CCDC14 CCDC141 CCDC167 CCDC183 CCDC28B CCDC82 CCDC85B CCN1 CCNB1IP1 CCNC CCND1 CCNG2 CD200 CD276 CD40 CD46 CD59 CD81 CD93 CDC42BPB CDC42EP1 CDC42EP3 CDC42EP4 CDC42SE1 CDH1 CDH10 CDH2 CDH3 CDH5 CDH6 CDK17 CDK2AP2 CDK5R2 CDK5RAP3 CDKAL1 CDKN1C CDKN3 CDV3 CDX2 CEBPB CELF2 CELF3 CEP170 CEP350 CERS1 CFAP221 CFAP65 CFC1 CFL1 CFLAR CFTR CGA CGNL1 CHCHD6 CHD7 CHD9 CHGA CHGB CHST1 CHST9 CIAO2B CIRBP CISD3 CITED2 CKAP5 CKB CLDN4 CLDN6 CLDN7 CLEC11A CLIC1 CLIC4 CLMN CMTM8 CNIH2 CNKSR2 CNN2 CNN3 CNOT9 COL18A1 COL1A2 COL28A1 COL2A1 COL4A1 COL4A2 COL5A2 COL6A2 COL9A3 COPE COX17 COX5A COX7A2 COX7C COX8A COXFA4 CPA1 CPA2 CPB1 CPE CPEB4 CRACD CREB5 CREBBP CRELD2 CRH CRIM1 CRMP1 CRYBA2 CSDE1 CSMD3 CSNK1A1 CSNK2B CSRNP3 CSRP1 CST3 CSTB CTBP1 CTBP2 CTNNB1 CTNND1 CTSC CTSD CTSH CTSL CXADR CXCL1 CXCL3 CXCL6 CXCR4 CXXC4 CYB5A CYBA CYCS DAAM1 DACH1 DAPK3 DBI DCAF7 DCDC2 DCTN3 DCTN5 DCX DDI2 DDX17 DDX39B DDX5 DEGS1 DENND2B DEPP1 DEPTOR DGKD DGKI DHCR24 DHRS7 DIAPH2 DIAPH3 DICER1 DIO3 DIPK1B DIPK2A DKK2 DKK3 DLC1 DLK1 DMPK DNAJA1 DNAJC12 DNAJC15 DNMT3A DNPEP DOCK4 DOCK8 DPP10 DRICH1 DSG2 DSP DST DSTN DUSP1 DUSP3 DYNLL1 DYNLRB1 DYNLT1 DYNLT3 DYRK1A DYSF ECE1 ECH1 ECSCR EDEM3 EDF1 EDIL3 EDN1 EEF1A1 EEF1B2 EEF1E1 EEF2 EFEMP1 EFHC1 EFNA5 EFNB2 EGFL7 EGR1 EID1 EIF1 EIF1B EIF4A1 EIF4A2 EIF4A3 EIF4EBP1 EIF4EBP2 EIF4G1 EIF4G2 ELAVL4 ELF3 ELL2 ELMO1 ELOC ELOVL5 ELP6 EMC6 ENAH ENC1 ENG ENO1 ENPP1 EP300 EPAS1 EPCAM EPHA2 EPHA4 EPHX4 EPSTI1 ERBB3 ERBB4 ERG ERH ERICH5 ERLIN1 ERN1 ERO1B ERRFI1 ESAM ESD ESM1 ETFB ETNK1 ETS1 ETV4 ETV6 EVA1A EVA1B EXOC7 EXT1 F10 F2 F2R F3 F5 FADS1 FADS2 FAM107B FAM110B FAM111A FAM162A FAM168B FASN FAT1 FBLN1 FBXL15 FCGRT FDPS FERMT2 FFAR4 FGB FGD4 FGF13 FGG FILIP1L FKBP1A FKBP1B FKBP3 FKBP4 FKBP7 FLRT2 FLRT3 FLT1 FLT4 FN1 FNDC3B FOLR1 FOS FOXA1 FOXA2 FOXC1 FOXO3 FOXP1 FREM1 FRMD4B FRMD6 FRZB FSCN1 FSTL1 FSTL5 FTH1 FTL FUS FZD5 GABARAPL2 GABRB2 GABRB3 GAD2 GALC GAMT GAPDH GARRE1 GAS6 GASK1B GATAD2A GATM GBA1 GCA GCH1 GCNT1 GDI1 GFRA3 GHRL GIGYF1 GJA1 GLDC GLIS3 GLRX GLS GMNN GNAI1 GNAI2 GNAO1 GNAS GNB1 GNB5 GNG11 GNG2 GNG5 GNPDA1 GOLGB1 GOLIM4 GP2 GPATCH2 GPBAR1 GPC3 GPN3 GPR160 GPRC5C GPRIN3 GPX4 GPX8 GRAMD1A GRIA3 GRN GRSF1 GSE1 GSN GSTA1 GSTA2 GSTA4 GSTO1 GSTP1 GTF2A2 GTF2I GTF3C6 GUCY1A2 GULP1 H1-0 H2AC25 H2AZ1 H3-3A H3-3B HABP4 HAGH HAPLN1 HCFC1 HDGFL3 HDLBP HECW2 HEPACAM2 HERPUD2 HES4 HEY1 HEYL HHEX HIC2 HID1 HINT1 HIPK2 HLA-E HMGA2 HMGCR HMGCS1 HMGCS2 HMGN3 HMOX2 HNF4A HNMT HNRNPA2B1 HNRNPH1 HNRNPUL1 HNRNPUL2 HOOK3 HP1BP3 HPX HSD17B11 HSP90AA1 HSP90B1 HSPA8 HSPB8 HSPG2 HYAL2 HYCC1 ID1 ID2 ID3 ID4 IDH1 IDS IER2 IER5L IFITM2 IFITM3 IFNGR1 IFNGR2 IGF1R IGF2BP1 IGF2BP2 IGFBP2 IGFBP3 IGFBP4 IGFBP5 IGFBP7 IGFBPL1 IGSF9 IL3RA IL6R ILF2 ILF3 ILK IMPDH2 INA INPP1 INS INSM1 INSR IPO11 IPO9 IQGAP1 IQGAP2 IQGAP3 IQSEC1 IRF2BP2 IRF2BPL IRS1 IRX1 IRX2 ISL1 ITGA1 ITGA2 ITGA5 ITGA6 ITGAV ITGB1 ITLN2 ITM2B ITSN2 IVNS1ABP JADE1 JAG1 JAM3 JARID2 JCAD JMJD1C JPT1 JUN JUNB JUND KAT6B KCNB2 KCNH5 KCNH6 KCNH7 KCNJ13 KCNJ6 KCNJ8 KCNK16 KCNK17 KCTD12 KCTD16 KCTD8 KDM6B KDR KHDRBS2 KHSRP KIAA0232 KIAA1217 KIF1B KIF21A KIF3B KIF5B KIF5C KIRREL1 KIRREL2 KLC1 KLF5 KLF6 KLHL5 KMT2B KMT2C KMT2E KNL1 KPNA6 KPNB1 KRT18 KRT19 KRT8 KTN1 LAMA1 LAMA4 LAMB1 LAMC1 LAMP1 LAMTOR4 LAP3 LAPTM4A LAPTM4B LARGE1 LARP1 LAYN LBH LDHA LDHB LEFTY1 LEPROTL1 LFNG LGALS2 LGALS3 LIMA1 LIMCH1 LIMK2 LIMS1 LIN28A LIPG LITAF LMCD1 LMO2 LMO3 LPP LRATD1 LRP10 LRP6 LRRC4 LRRC7 LRRC75A LRRC8C LRRN1 LRRN3 LSAMP LUC7L3 LUZP2 LY6E LY6H LYPD1 LYPD6B LYPLA1 LYSMD2 MACF1 MADD MAFB MAFG MAGED2 MAGOH MAML2 MAML3 MAN1A1 MAN1A2 MANEAL MAOA MAP1B MAP1LC3B MAP1S MAP3K11 MAP6 MAP7D1 MAPK6 MAPKAPK2 MAPRE2 MAPRE3 MARCKS MAST4 MBP MCC MCRIP1 MDH1 MDK MDM4 MECOM MED1 MEF2C MEIS2 MEST METRN METRNL MEX3A MFSD12 MGAT1 MGAT4C MGAT5 MGST1 MIB1 MICOS10 MIF MKI67 MLLT11 MLXIPL MMP15 MMP2 MMRN2 MNX1 MOB1B MPC2 MPST MPZL1 MPZL2 MRFAP1 MRPL33 MRPL54 MRS2 MRTFB MSMO1 MSN MSRB2 MTCH1 MTSS1 MVK MYCN MYCT1 MYH9 MYL12A MYL12B MYL6 MYO10 MYO1B MYO1E MYO6 MYOF MZT2B N4BP2 N4BP2L2 N4BP3 NAA20 NAAA NACA NADK2 NAP1L1 NAV1 NAV2 NAV3 NBEA NBEAL2 NCF2 NCKAP1 NDFIP1 NDST1 NDUFA12 NDUFB3 NDUFS6 NDUFV2 NECAP1 NECTIN2 NECTIN3 NES NETO1 NEU1 NEUROD1 NFE2L1 NFE2L3 NHERF2 NHS NIBAN1 NIBAN2 NID1 NID2 NIPBL NIPSNAP1 NKX2-2 NKX6-1 NLK NME1 NME3 NOAZFP NOTCH1 NOTCH3 NOTCH4 NOVA1 NPAS3 NPDC1 NPEPPS NPM1 NPW NPY1R NR2F1 NRARP NRBP1 NRIP1 NRP1 NRP2 NRXN1 NRXN3 NSG2 NTRK2 NUAK1 NUCKS1 NUCLEOLIN NUDC NUDT4 NUDT9 NUP50 NUTF2 NXPH2 OAZ1 OBSL1 OCIAD2 ODC1 OGA ONECUT1 ONECUT2 OS9 OSBPL8 OSTF1 OTULINL P4HTM PABPC1 PAFAH1B3 PALD1 PALLD PAM PAPSS2 PARK7 PAX6 PBRM1 PBX1 PBX3 PCDH1 PCDH17 PCDH9 PCM1 PCSK1 PCSK1N PCSK5 PDCD4 PDE3A PDE3B PDE4DIP PDE7A PDGFA PDGFB PDGFD PDIA6 PDK3 PDLIM1 PDX1 PDXDC1 PECAM1 PEG10 PEMT PERP PFDN2 PFN1 PGF PGM2L1 PHACTR2 PHGR1 PHKG1 PHLDA1 PHPT1 PIGP PIK3AP1 PIK3R1 PIM3 PIN1 PITX1 PITX2 PJA2 PKIG PKP2 PLA2G12B PLAAT3 PLCL1 PLD3 PLEKHA1 PLEKHB1 PLK2 PLK3 PLOD1 PLPP7 PLPPR3 PLTP PLVAP PLXNA1 PLXNA2 PLXND1 PNISR PNMA1 PNMA2 PNN PNP PNPLA8 PODXL PODXL2 POGZ POLR2L POMP PPFIBP1 PPIC PPL PPM1K PPP1R14B PPP1R15A PPP1R1A PPP2R1A PPP3CA PPP4C PPP4R2 PRDM1 PRDX1 PRDX4 PRDX6 PRELID1 PREX1 PRKAR1A PRKAR2A PRKCQ PRMT1 PROX1 PRR11 PRR13 PRR15L PRR5 PRRC2B PRSS1 PRSS12 PRSS2 PRSS23 PRSS35 PRTG PRXL2A PRXL2C PSAP PSMB1 PSMB2 PSMB6 PSMB7 PSMC1 PSMD8 PTAR1 PTF1A PTGES3 PTMS PTP4A3 PTPN1 PTPN11 PTPN14 PTPRF PTPRG PTPRN PTPRN2 PTPRU PTS PUF60 PURB PXDN PXMP2 QDPR QPCT QPRT QSER1 QSOX1 RAB26 RAB2A RAB31 RAB32 RAB34 RAB3B RAB3C RAB3IP RAB4A RAB6A RACK1 RAD21 RAD23B RAD54L2 RAI14 RALYL RAMP1 RAMP2 RAN RANBP1 RAP1GAP2 RAPGEF4 RASA4 RASD1 RASGRP3 RASSF2 RBM47 RBP1 RBPJ RBPMS RCAN1 RCAN3 RCN1 RCN2 RDX REEP5 REEP6 REST REV3L RFC1 RFLNB RFX6 RGS17 RGS2 RGS3 RGS4 RGS5 RHEB RHOB RHOU RHOV RIC3 RIMBP2 RIPOR1 RMND5A RNASE1 RND3 RNF19A RNF5 ROBO4 ROCK2 ROR1 ROR2 RPAIN RPL10A RPL11 RPL12 RPL13 RPL13A RPL14 RPL18A RPL19 RPL24 RPL28 RPL29 RPL3 RPL32 RPL36 RPL37 RPL39 RPL41 RPL6 RPL7 RPL7A RPL8 RPLP0 RPLP1 RRAS RRBP1 RSPH4A RTCB RTN3 RTN4 RUFY3 RUNDC3A RUNX1T1 RYBP S100A10 S100A11 S100A13 S100A16 S100A6 S1PR1 SAMD4B SAMD5 SAP18 SARAF SASH1 SAT1 SATB2 SBK1 SCAF11 SCAMP4 SCAMP5 SCAND1 SCD SCG3 SCG5 SCGN SCPEP1 SCTR SDC4 SEC11A SEC11C SEC14L1 SEC16A SEC61B SECISBP2L SELENOH SELENOW SEMA3A SEMA3C SENP2 SENP6 SEPTIN11 SEPTIN9 SERINC1 SERINC3 SERINC5 SERP1 SERPINA1 SERPINA5 SERPINB1 SERPINB6 SERPINF1 SERPING1 SERPINH1 SERPINI1 SESN3 SET SETD2 SETD5 SEZ6L SEZ6L2 SF3B1 SFPQ SFRP1 SGCE SGPP2 SH2D3C SH3BGRL3 SH3BP5 SH3KBP1 SHANK3 SHC1 SHISA2 SHISA5 SHOC2 SHROOM3 SIM1 SINHCAF SIPA1L2 SIVA1 SKA2 SLBP SLC12A2 SLC16A1 SLC16A12 SLC16A3 SLC1A1 SLC1A3 SLC25A4 SLC26A3 SLC2A1 SLC2A3 SLC38A3 SLC39A6 SLC39A9 SLC3A2 SLC49A4 SLC4A4 SLC7A1 SLC7A11 SLC7A2 SLC7A7 SLC7A8 SLCO3A1 SLIT3 SLK SMAD1 SMARCA2 SMARCA5 SMARCC1 SMC1A SMC3 SMDT1 SMIM14 SMIM29 SMIM32 SMOC1 SMS SNN SNRPB SNRPG SNRPN SOBP SOCS2 SORBS2 SORD SOX11 SOX17 SOX18 SOX4 SOX6 SOX9 SPAG16 SPARC SPART SPATA13 SPATC1L SPATS2L SPCS3 SPDL1 SPHKAP SPINK1 SPINT1 SPINT2 SPOCK1 SPOCK3 SPP1 SPRY2 SPRY4 SPTBN1 SPTLC3 SQSTM1 SRP14 SRP19 SRRM2 SRRM4 SRSF2 SRSF3 SRSF7 SRSF9 SSB SSBP1 SSBP4 SSH2 SSR1 SSR4 SSRP1 SSTR2 SSX2IP ST18 ST6GAL2 ST6GALNAC5 ST8SIA4 STARD3 STAT1 STC1 STIM2 STK38L STMN2 STRBP STX1A STX4 STXBP1 SULF1 SUMO1 SUMO2 SURF4 SV2A SYNCRIP SYNE2 SYNGR1 SYNJ2 SYP SYT14 SYT4 SYT5 SYT7 SYTL5 TAC3 TACC2 TACSTD2 TAF1C TAGLN TAGLN2 TAGLN3 TAMALIN TANC2 TAOK1 TAX1BP1 TAX1BP3 TBC1D19 TBCA TCEAL4 TCEAL8 TCEAL9 TCF4 TCF7L1 TCF7L2 TCIM TCTN1 TCTN2 TEAD1 TENM3 TERF2IP TES TFPI TGFB1I1 TGFBR2 TGIF2 TGOLN2 THBD THBS1 THRB THSD1 TIE1 TIMP1 TIPARP TJP1 TK1 TKT TLCD4 TLE3 TLE5 TLN1 TLN2 TM4SF18 TM7SF2 TMED10 TMED8 TMEM106C TMEM123 TMEM132A TMEM141 TMEM158 TMEM165 TMEM167A TMEM178A TMEM184C TMEM185A TMEM196 TMEM204 TMEM245 TMEM255B TMEM256 TMEM50A TMEM51 TMEM59 TMEM63A TMEM65 TMEM74B TMEM88 TMEM97 TMEM98 TMEM9B TMOD1 TMSB10 TMSB4X TNFRSF12A TNFRSF21 TNNT1 TNRC6B TOMM7 TOR1AIP2 TOX TP53I11 TP53I3 TP53INP1 TPBG TPD52 TPI1 TPM1 TPM2 TPM3 TPM4 TPR TPT1 TRA2A TRIM3 TRIM44 TRIP6 TRIR TSC22D1 TSHZ2 TSNAX TSPAN13 TSPAN18 TSPAN2 TSPAN7 TSTD1 TTC3 TTLL7 TTN TTR TTYH1 TUBA1B TUBA1C TUBA4A TUBB6 TUNAR TWF2 TXN TXNDC17 TXNIP UACA UBE2B UBE2E3 UBE2H UBE2I UBE2S UBE2T UBL5 UBP1 UCP2 UGCG UGDH UNC50 UNC5B UNC5C UQCRQ URAD USH1C USP22 USP31 USP7 UTRN UXS1 VAMP2 VAMP8 VASP VAT1 VBP1 VCAN VDAC2 VIL1 VIM VLDLR VMP1 VSTM2L VTN VWA5B2 WASF3 WASHC4 WBP2 WDR1 WFDC2 WFS1 WIPF2 WIPI1 WNK1 WNK2 WNT11 WTIP WWC2 WWTR1 XBP1 YES1 YME1L1 YPEL2 YPEL3 YWHAE YWHAQ YWHAZ ZBED11 ZBTB16 ZBTB20 ZC3HAV1 ZDHHC12 ZDHHC14 ZDHHC21 ZDHHC3 ZDHHC9 ZEB1 ZFHX3 ZFP36L1 ZFP36L2 ZFP91 ZKSCAN1 ZNF33A ZNF503 ZNF518A ZNF609 ZNF652 ZNF664 ZNF704 ZNF706
Column: thnov13p1949s3.xlsx-Breunig_PPs-Names
Caption: Supplementary table 7  Click here for additional data file

Paper: PMC10091881 (part 1 of 2)
